Paper: PMC10972113
Gene lists read by software from the paper's tables and supplementary files (Rummagene). Names were converted to human gene symbols, whatever the organism studied; row order is not kept.

Column: metabolites-14-00150.nxml-Table_2-Target_Gene
Genes (11): AGMO, ARHGAP24, BCO2, FADS2, GAPDH, GARS1, MARS1, OSBPL11, S100A12, SLC27A6, THRSP

Column: metabolites-14-00150.nxml-Table_3-Gene_Name
Genes (30): AGMO, ANO1, ARHGAP24, ARMH1, ATP6V1C2, BACE1, BCO2, CES1, CYP26A1, CYP2C19, ECD, FADS2, GARS1, HSD17B6, JARID2, KCNN2, MARS1, MT1E, MUSTN1, NT5DC2, ODF2L, OSBPL11, PLXNB1, S100A12, SEC14L3, SLC27A6, SPOCK1, THRSP, TRPM2, WFS1
